Paper: PMC8652125
Gene lists read by software from the paper's tables and supplementary files (Rummagene). Names were converted to human gene symbols, whatever the organism studied; row order is not kept.

Column: fnins-15-786076.nxml--Unnamed_1
Caption: and valosin-containing protein (VCP) (Orr, 2011; Orsini et al., 2015; Greaves and Rohrer, 2019; **Table 1**)  Major genes associated with ALS and FTDANGMATR3SOD1VAPBATXN2CCNFCHCHD10C9orf72DCTN1FUSOPTNSQSTM1/p62TBK1TIA1TUBA4AVCPUBQLN2CHMP2BGRNMAPT
Genes (19): DCTN1 MAPT MATR3 ANG CHMP2B UBQLN2 SOD1 CCNF TBK1 VCP TIA1 CHCHD10 OPTN ATXN2 C9orf72 VAPB TUBA4A GRN FUS
